Source: Rummagene, which extracts columns of genes from supplementary tables. Genes are given as human symbols even where the study used another organism, and not in the table's order.

Genes (27): ALDOA, ASPHD1, CDIPT, CORO1A, DOC2A, FIMP1, GDPD3, HIRIP3, ID1, INO80E, KCTD13, KIF22, MAPK3, MAZ, MVP, PAGR1, PPP4C, PRRT2, QPRT, SEZ6L2, SPN, TAOK2, TBX6, TLCD3B, TMEM219, YPEL3, ZG16
Column: 41467_2023_36087_MOESM8_ESM.xlsx-Figure_4-Unnamed_1

Paper: PMC9938216
